Gene lists read by software from the paper's tables and supplementary files (Rummagene). Names were converted to human gene symbols, whatever the organism studied; row order is not kept.

Genes (8): RAET1E, ULBP1, RAET1G, ULBP3, CCL5, ULBP2, MICA, MICB
Column: 41467_2025_59186_MOESM6_ESM.xlsx-Fig_S7-Unnamed_0

Genes (7): ULBP2, ULBP1, MICB, MICA, ULBP3, RAET1E, RAET1G
Column: 41467_2025_59186_MOESM6_ESM.xlsx-Fig_S7-Unnamed_8

Genes (17): RAPGEF3, PSMB10, HLA-C, HLA-B, STING1, IL6, TAP1, TNF, SEMA3B, NLRC5, GATA3, CRY2, HLA-A, RIPK1, B2M, ICAM1, CXCL10
Column: 41467_2025_59186_MOESM6_ESM.xlsx-Fig_S8-qPCR-Unnamed_1

Genes (17): GATA3, STING1, ICAM1, HLA-A, PSMB10, TAP1, TNF, IRF9, RAPGEF3, IRF1, CXCL10, SEMA3B, RIPK1, HLA-B, B2M, CRY2, NLRC5
Column: 41467_2025_59186_MOESM6_ESM.xlsx-Fig_S8-qPCR-Unnamed_9

Paper: PMC12037779
